Paper: PMC5353665
Source: Rummagene, which extracts columns of genes from supplementary tables. Genes are given as human symbols even where the study used another organism, and not in the table's order.

Column: ncomms14706.nxml--Gene_name
Caption: selected for further study as these receptors/transporters may interact with diffusible factors from adipocytes (**Table 1**)  List of membrane or membrane-associated candidate genesABCG2AREGARMCX1ATP2B1ENPP1FRAS1FRMD5GPC6GPR126IL6ROSBPL8RAB8BRFTN1RHOFMCT2THBD
Genes (16): ABCG2, ADGRG6, AREG, ARMCX1, ATP2B1, ENPP1, FRAS1, FRMD5, GPC6, IL6R, OSBPL8, RAB8B, RFTN1, RHOF, SLC16A7, THBD
